Paper: PMC3458023
Gene lists read by software from the paper's tables and supplementary files (Rummagene). Names were converted to human gene symbols, whatever the organism studied; row order is not kept.

Column: pone.0045126.s005.doc-0-Gene
Caption: MCS and vitality were associated with several SNPs with the highest p-value of 0.0017 (**Table S4**)  Top SNPs associated with quality of life.(DOC)  Click here for additional data file
Genes (20): IL1RAP IL2RA CCR5 CCR7 TNFRSF1A CCR1 CCL24 IL6ST IL12B CCL22 CXCR2 IL22 CCL18 IL33 IL15 CXCL13 IL4R IL1RN IL23R TNFRSF1B

Column: pone.0045126.s004.xls-tablepaper-Gene
Caption: SNPs in 88 cytokine-related genes and 2 kb up- and down-stream of these (See **Table S3**)  Included SNPs.(XLS)  Click here for additional data file
Genes (78): IL18 CXCL13 TNFSF4 IL33 IL4R CCR4 CXCR4 CXCL3 CCL17 CXCL6 CXCR1 IL25 IL10RB IL17F IL15 CCR1 CCR3 CXCL8 CXCL1 IL6 CCL26 IL1RAP IL17A CXCL11 IL22 CX3CL1 IL17D IL2 IL23A CCL2 IL23R CXCR2 IL6R CCR7 TNFRSF1A IL27 IL4 TNF CXCL2 CCL11 TNFAIP3 IGFBP4 CCL8 IL18RAP TNFAIP6 CCL13 TNFSF11 IL1B TOLLIP IL1RN IL9 IL12B IL33R TNFRSF11A IL6ST IL13 CCL24 CXCL9 IL10 CCL22 CCL18 CCR5 IL2RA CCL7 CCL5 TNFRSF1B IL20 CCL16 IL21 IL1A CCR2 IL36A IL17B CXCL10 IL5 IFNA2 CCL25 CCL20
